Gene lists read by software from the paper's tables and supplementary files (Rummagene). Names were converted to human gene symbols, whatever the organism studied; row order is not kept.

Genes (24): ACTR2 ACTR3 ANXA1 ANXA11 ARHGDIB ARPC1B ARPC2 ARPC3 CAP1 CORO1A FERMT3 FLNA MVP MZB1 PARP4 PICALM PLEC RECQL S100A10 SAMHD1 SERPINB1 STAT1 TYMP WARS1
Column: main.nxml--Largest_Increase_in_Expression_Levels_in_CV-PTC
Caption: of FV-PTC with CV-PTC samples resulted in 27 differentially expressed proteins (FDR p-value <0.0005) (**Table 1**)  List of proteins with largest increased expression levels in CV-PTC and FV-PTCUniProt IDARPC3ANXA1WARSSTAT1ACTR3ACTR2CAP1MVPPLECARPC1BARPC2TYMPFLNAPSM8SERPINB1CORO1ARECQLANXA11ARHGDIBS100A10PICALMFERMT3MZB1PARP4SAMHD1

Paper: PMC5988514
